Source: Rummagene, which extracts columns of genes from supplementary tables. Genes are given as human symbols even where the study used another organism, and not in the table's order.

Genes (15): CEBPA CTCF ELF1 ETS1 FLI1 FOS GATA2 HNF4A RBL2 SMARCA4 SPI1 STAT1 TAL1 TFAP2C ZNF263
Column: main.nxml--Gene
Caption: 9 probes (all detecting hypermethylated sites in adult cells) overlapped with SMARCA4 binding sites (**Table 1**)  TF Binding sites overlap significantly across differentially methylated probes for ELOVL5 & 6, FADS1 & 2Total ProbesSMARCA4HNF4ACEBPASPI1FOSCTCFSTAT1TFAP2CZNF263RBL2TAL1ETS1GATA2FLI1ELF1Total probes overlapping with TFBS

Paper: PMC8993048
